Paper: PMC4103830
Gene lists read by software from the paper's tables and supplementary files (Rummagene). Names were converted to human gene symbols, whatever the organism studied; row order is not kept.

Column: pone.0102550.s002.xlsx-TableS4-TABLE_S4_SIGNIFICANTLY_ENRICHED_UPSTREAM_REGULATORS_AT_3h_FOLLOWING_CARDIOEMBOLIC_STROKE_IN_FEMALE_AND_IN_MALE
Caption: 23 were male-specific, and 71 genes were common to both sexes (Table S1 in **File S2**)  Supplementary Tables. Table S1, differentially expressed genes at 3 h, 5 h, and 24 h following cardioembolic stroke. Table S2, significantly enriched canonical pathways at 3 h, 5 h, and 24 h following cardioembolic stroke in male and female. Table S3, significantly enriched disease and function categories at 3 h following cardioembolic stroke in female and in male. Table S4, significantly enriched upstream regulators at 3 h following cardioembolic stroke in female and in male.(XLSX)  Click here for additional data file
Genes (261): ABCB7 ACSL1 ACTB ADAM21 ADAMTS7 ADAMTSL4 ADCYAP1 ADIPOQ AIFM1 AKIRIN2 AKT1 ALS2 ANXA7 AP2S1 APAF1 APEX1 APOL6 APP ARHGDIA ARNT ASGR1 ATF7 AURKAIP1 BAX BCAR3 BCL6 BRD2 BTC BTG1 BTRC CALCA CALCOCO2 CAMP CBFA2T3 CCN2 CCR9 CD14 CD151 CD180 CD2 CD28 CD40 CD53 CDC20 CDC23 CDC27 CDK4 CDK5R1 CDKN1A CDKN2A CHD5 CLDN7 CLEC11A CNEP1R1 CREB3 CSF2 CSF3 CSNK2A1 CTSD CTSL CXCL12 CXCL8 DIABLO DLK1 DMPK DOCK1 DUSP1 DUSP4 DYNC2LI1 EFEMP1 EGF EIF4E EMILIN1 ERBB2 ESRRA ETV4 F2 F3 FAF1 FAS FASLG FHIT FOS FUBP3 GAA GFAP GLI1 GLIPR2 GNB1 GPI GPX1 GRIN2B GSTM5 HAS2 HGS HIF1A HLX HMGN2 HMGN5 HMOX1 HNF4A HNRNPDL HOXA13 HRAS HSF4 HSP90B1 IFNG IFT88 IGBP1 IGF1R IL13 IL13RA2 IL18 IL1A IL1B IL2 IL4 IL5 IL6 INSR ITGA9 KCNIP3 KIF3B KLF5 KRAS LCP2 LEP LIPA LMAN1 LMF1 LMNA LOXL2 LPA LTB4R LYN MAD2L2 MAP2K1 MAPK1 MAPK14 MAPK8 MAPK9 MAPT MAX MCAM MED14 MED30 MKNK1 MRAS MST1R MTOR MTX2 MUC16 MYC NCSTN NFKBIA NFYC NLRP10 NME3 NR3C1 NRG1 NUP107 OSM PAFAH1B2 PAFAH1B3 PAGR1 PAK6 PARK7 PCBP1 PCBP2 PDE3A PEBP1 PGK1 PIGA PKD2 PLAU PLAUR PLEKHA1 PLEKHA2 PLN PODXL POU2AF1 PPARA PPARGC1B PPM1B PPME1 PPP3CA PRDM1 PREX1 PRKAR1A PRRX1 PSMD9 PTEN PTTG1 RAB27A RAF1 RAPGEF1 RASSF5 RBX1 RDH11 RHOJ RICTOR RIPK1 SAMM50 SATB1 SCUBE3 SEL1L SELPLG SLC12A6 SLC19A1 SLPI SNTB1 SOX15 SPAG9 SPON2 SPP1 SPRED2 SRRM1 SRSF9 STARD3 STAT5A STAT5B STAT6 STIL STX12 SYVN1 TACSTD2 TCF3 TCF7L1 TCIRG1 TGFA TGFB1 TGFB2 TGM2 THPO TIAM2 TIMP1 TIMP3 TLR2 TNF TNFSF11 TNK1 TNRC6A TNRC6B TP53 TRAF2 TRD TSC22D3 TSG101 TXN UBE2L3 USP2 USP8 VPS26B WDR5 XAF1 XBP1 XDH YY1AP1 ZBTB10 ZNF148 ZNF433
